Paper: PMC13553075
Source: Rummagene, which extracts columns of genes from supplementary tables. Genes are given as human symbols even where the study used another organism, and not in the table's order.

Column: keag436_supplementary_data.docx-0-Gene
Genes (146): PDE1C, SGPL1, TMC1, SYNE4, SLC52A2, CDH23, GRXCR1, SIX1, TPRN, MPZL2, GAB1, SMPX, RDX, OTOA, KITLG, PNPT1, PRPS1, ROR1, OTOF, CLDN9, POU3F4, SCD5, GRHL2, ILDR1, OTOGL, CLDN14, USH2A, ESRP1, NARS2, AFG2B, REST, MCM2, USP48, PPIP5K2, IFNLR1, CCDC50, MAP1B, EYA4, GAS2, MARVELD2, ADGRV1, ATP2B2, S1PR2, DCDC2, ESRRB, TRIOBP, COL11A1, CEP78, SPNS2, DIABLO, COL9A1, AIFM1, SLC26A4, PDZD7, ACTG1, TSPEAR, TNC, HOMER2, BSND, ELMOD3, ADCY1, TJP2, TECTA, BCS1L, CEACAM16, COL9A2, EPS8, FOXI1, TRRAP, ALMS1, TBC1D24, MSRB3, ESPN, SERPINB6, RNF220, EPS8L2, WFS1, STRC, PJVK, USH1C, CLRN1, ATP6V1B1, GIPC3, RIPOR2, MYO15A, PLS1, MYO6, P2RX2, BDP1, DIAPH1, COL2A1, CDC14A, SLC12A2, POU4F3, LMX1A, GJB3, PTPRQ, HGF, CD164, LOXHD1, CIB2, COL4A6, KARS1, TMIE, MYH14, CEP250, COCH, LRTOMT, OTOG, SLC26A5, SLC22A4, GJB2, NLRP3, TMEM132E, MYH9, CLIC5, GJB6, GSDME, GATA3, GRXCR2, WHRN, OSBPL2, TMPRSS3, WBP2, MYO3A, CABP2, PCDH15, CLRN2, COL4A5, DNMT1, HARS2, CRYM, TOMT, MET, USH1G, KCNQ4, MYO7A, LHFPL5, COL11A2, GRAP, DMXL2, GPSM2, FDXR, ABHD12, KCNJ10, SLC17A8
